Paper: PMC12328815
Gene lists read by software from the paper's tables and supplementary files (Rummagene). Names were converted to human gene symbols, whatever the organism studied; row order is not kept.

Column: 41598_2025_Article_9972.nxml-Table_3-Immune_class
Genes (31): CD84, PDCD1, CD274, SH2D1A, LCK, MS4A1, MSR1, CD3E, PPBP, ZAP70, IL5RA, CD68, CXCR2, FCRL2, CXCL13, CYBB, LILRB2, CD19, CD96, IL2RB, CXCL5, MAF, FN1, ICOS, PTGDR2, CD6, HLA-DOB, TNFRSF17, SIRPG, CD28, CD3G

Column: 41598_2025_9972_MOESM1_ESM.pdf-0-Gene; 41598_2025_9972_MOESM1_ESM.pdf-0-HUGO
Genes (24): ALK, HLA-DOB, CD96, CD6, CD3E, ICOS, CXCL13, PDCD1, CXCR5, MAF, LCK, MS4A1, CD8A, IL2RB, CD3G, FCRL2, CD4, CD2, CD19, TNFRSF17, CD28, SH2D1A, BLK, ZAP70

Column: 41598_2025_9972_MOESM1_ESM.pdf-1-SIRPG
Genes (21): CXCR2, IL5RA, MSR1, PPBP, CYBB, NCR1, CD68, CCL7, FN1, LILRB2, CD84, CXCL5, PRF1, FPR2, PTGDR2, GZMM, CD274, LAG3, CCR3, HAVCR2, FOXP3

Column: 41598_2025_9972_MOESM1_ESM.pdf-1-SIRPG_1
Genes (22): CYBB, FPR2, LAG3, PRF1, CCL7, MSR1, CXCR2, IL5RA, HAVCR2, CD84, PPBP, CD274, NCR1, CD68, FOXP3, CXCL5, CXCR1, GZMM, CCR3, FN1, PTGDR2, LILRB2

Column: 41598_2025_9972_MOESM1_ESM.pdf-2-Unnamed_2
Genes (25): CD6, CD2, CD96, ICOS, IL2RB, SIRPG, HLA-DOB, CD274, PDCD1, FCRL2, CD4, CD3E, FOXP3, CXCL13, BLK, CD19, CD3G, CD28, MS4A1, ZAP70, LCK, SH2D1A, TNFRSF17, CD8A, MAF

Column: 41598_2025_9972_MOESM1_ESM.pdf-3-TIM-3
Genes (16): CD84, IL5RA, GZMM, CXCL5, PTGDR2, CCL7, FPR2, FN1, PPBP, CD68, PRF1, LILRB2, MSR1, CCR3, CYBB, CXCR2
